Paper: PMC4478553
Source: Rummagene, which extracts columns of genes from supplementary tables. Genes are given as human symbols even where the study used another organism, and not in the table's order.

Column: supp_g3.115.018473_TableS5.xlsx-Table_S5-Unnamed_10
Caption: Supporting Information
Genes (18): SUZ12, MYCBP2, TBX19, TOP2B, HEATR5B, PIWIL2, LSG1, OR12D3, KIT, SCARA3, MECP2, GANC, PI15, RIC8A, RHOT1, PGM2L1, DIXDC1, MED1

Column: supp_g3.115.018473_TableS4.xlsx-Table_S4-Unnamed_1
Caption: Supporting Information
Genes (491): THSD7A, SPOCK3, PCDHA1, PGRMC2, RGS17, SQOR, EAF2, OR10A2, BET1L, PCDHA6, ADSL, OR6C65, OR5K3, ZMIZ2, DGKI, OR5K4, SLC35F1, SCGB1D4, ATXN2, OR6B2, OR10G9, HLA-B, MTMR2, EPS8, FAF1, IPCEF1, MND1, CNTLN, CCDC125, KRT6B, FAM133A, PAGE2B, RYK, IGLL1, OR5M3, ABCA13, PKD2, ITLN2, SLC39A9, PHETA2, CNTN3, USP17L26, OR6C3, PAGE2, ATP5MJ, OR10S1, SLC39A8, DBNDD1, SEL1L, OR2J3, OR6C1, PIK3R4, TBC1D19, OR7A17, RBBP6, OR10G7, ZSCAN5A, USP17L13, OR1D2, OTOS, CIMAP1A, GPATCH11, APLF, SCGB2A1, CEP112, NALCN, TMCC1, PAGE5, OR4X2, OR13J1, PCDHAC2, ERAP2, NOX4, DPYD, MBD3L3, SCGB1D2, TRIM35, VNN2, PGM2L1, IFITM5, PIR, ZNF705D, RGS7, KRT6C, USP17L29, CASP8, ZNF622, NBAS, DEFB110, OGDH, ANGPTL3, FOSL2, CYP2C18, ANO9, SDCCAG8, ZFP91, IL1RAPL2, SCGB1D1, STK31, MAP3K5, PLA2G2A, USP17L18, SCGB2A2, NUGGC, MINAR1, OR6C68, CSGALNACT1, GOLM2, SIGLEC14, PARP9, SNX7, CYP24A1, CYP2C19, SCCPDH, PARD3, ZNF341, ARHGAP27, TAAR2, DNAH11, FCHSD2, DEFB114, RFWD3, OR4D10, CRPPA, OR5M1, CDH12, OR51L1, OR8H2, OR51A2, CYP4A22, PSPC1, ABHD2, SLC25A24, DOCK7, SCGB1C1, OR12D3, USP17L27, F5, SLC5A4, TCEAL4, PRSS3, OR5AP2, GXYLT2, CYP4B1, INVS, SLC8B1, HLA-C, HMBOX1, OR52A5, KANSL2, ZFP14, OR10G8, MBD3L2, MECP2, HLA-E, PIWIL2, SPATA6, ATE1, URI1, TOP2B, POLH, OR51Q1, OR8J1, TDRD9, NDUFAF2, MTMR7, OR2W1, OR1A1, CHUK, CYP4F3, CYP2C9, PGAP1, PLD1, USP17L30, TRIP11, OR6C4, OR7A10, SYT14, OR10G4, FGF12, COL6A5, UTP14A, PANK4, LDAH, FGD6, USP17L5, SMN2, OR52B6, SGO1, CNTN5, NAALADL2, USP17L15, CDH10, TMEM128, GPLD1, SNTB1, MTCL3, PCDHB11, NYAP2, TRAPPC9, HELB, POMC, FERRY3, WBP2NL, TEX14, CERT1, OR5M8, OR5F1, SLC5A1, RPAP2, KRT6A, IGSF5, EEA1, OR5H14, SUZ12, HNRNPA2B1, OR8H1, HHAT, REPS2, USP17L12, CYP2D6, RIC8A, LCMT1, AGO3, ANKS1B, RABEP1, PSD3, MBD3L4, NPEPPS, DDX1, TIAM1, SMDT1, CAMP, KHDRBS2, AGL, TNFSF13B, MAP3K4, OPA1, KLHL1, GSDMC, CWF19L2, USP17L20, SRBD1, OR5H2, PRMT3, SEMA4C, MRPL36, OR10AG1, ARHGEF11, OR2AG2, NEK3, USP17L10, CLPTM1L, OR9G1, OR2B3, PLCH2, PRSS1, ABCG2, USP17L11, OR9G4, ZNF169, CDK20, USP17L21, CCDC73, PI15, OR8J3, OR5AN1, HELZ, ERBB4, SEC23IP, ZNF705B, RNF13, OR6C76, OR5A2, OR5AR1, USP17L25, CDK17, SMN1, GANC, ATP10D, SLC30A6, SLCO1A2, ATRNL1, PLPP3, CA10, CD44, MTMR8, ZNF211, OR5D18, OR5V1, EYA2, KIT, HLA-F, DPY30, SLC4A1AP, GPALPP1, EFCAB11, COMMD10, ASXL2, PCDHB6, PACC1, CDKAL1, PBX3, PRKG1, MBD3L5, TAOK3, CCNC, PPP2R5A, LRCH1, SCARA3, ABCC4, OR4S1, PTPN3, SERPINA11, OR10A5, OR4X1, PSMB5, PCDHB5, ZSCAN4, OR51A4, SIGIRR, OR5H15, CCDC68, LRRC49, TBX19, NAGA, SPAST, STK32B, ARHGAP15, SMAD5, RAD21, HEATR5B, AHI1, COX5A, PCDHB4, RHOT1, LSG1, TERT, CDC123, SWT1, ZZZ3, USP17L22, LARGE1, USP17L17, RNF2, OR52J3, PARN, PFN3, PCDH17, TCEAL2, EML5, MSRB3, IRX4, OR8K5, CBX1, DOCK5, NUP205, APOH, OR1J4, OR5P2, OR5P3, DNMBP, GRID2, ZSCAN5B, OSBPL10, WDTC1, ZNF705A, USP17L24, UTP14C, SLC6A3, BFAR, CCDC138, NEB, PKP3, SLC16A7, PITPNC1, CYP4A11, FBXL12, FCHO2, MEMO1, MAK, DSCAM, FBXL20, BCAS1, LUZP2, OR7A5, ITLN1, SLC39A14, UTP23, SLC39A12, TANC2, HLA-G, LPCAT1, OR7E24, RHOQ, ABCB4, GDPD4, ACSL3, PCDHB12, OR5M10, TRPC7, OR6B3, OR7C2, SIGLEC5, DEFB113, PGGHG, OR8I2, USP17L19, COPS9, TUSC3, TRPC4, OR1D5, USP17L2, FAM114A2, NDUFS6, OR4D6, ADCYAP1, OR56A4, OR52E2, OR13C9, OAS1, SLC6A18, OR5M11, ITSN1, MOXD1, AGPAT4, ADAMTS12, NGLY1, CYP2C8, SLC6A19, OR7D4, ZNF705G, IGLL5, DPYS, RPL9, GABPB1, OR2AE1, DIXDC1, PAN3, WIF1, CSTA, OR1A2, CEPT1, OR5H1, CDK13, ZNF878, BRINP3, OR1L8, PAK1IP1, SIPA1L2, SLC35B3, CADPS2, STXBP5, CLDN23, OR52A1, KDM2A, OR5H6, CASP10, RD3L, OR10C1, MED1, OR8H3, WDR7, USP17L28, NT5DC1, HLA-A, NFXL1, DIPK1A, PCDHA3, CNTNAP4, ZSCAN5C, DRC8, CYP4X1, PCDHA8, SPPL3, OR6C75, MYCBP2, COG3, OR6C6, SLC12A7, AADAT, FUT8, NEDD4L, PHF2, CDK12, CCNT2, CRISP1, MYO5B, OVCH1, NDUFA6, NEGR1
